Source: Rummagene, which extracts columns of genes from supplementary tables. Genes are given as human symbols even where the study used another organism, and not in the table's order.

Genes (8): WDR36 EFEMP1 NTF4 OPTN OPA1 ASB10 CYP1B1 MYOC
Column: medicina-60-00905.nxml-Table_1-Gene

Paper: PMC11205742
